Paper: PMC4615140
Source: Rummagene, which extracts columns of genes from supplementary tables. Genes are given as human symbols even where the study used another organism, and not in the table's order.

Column: kccy-14-12-1041685.nxml--Gene_name
Caption: genes such as E2F1, CCNB1, and CCNA2 were up-regulated in CAFs compared with NFs (**Table 2**)  Cell cycle related genes up-regulated in CAFs compared with NFsTTKCCNA2PLK1CDK1BUB1CCNB2BUB1BCDC25CCCNB1CDC45LMAD2L1E2F1PTTG1PTTG2E2F2CDC20PKMYT1CDC7DBF4CHEK1STAG1CDC6ORC6LSTAG2SMC3MCM6MCM5ATMMCM7MCM2
Genes (6): ATM, CCNA2, CCNB2, CDK1, CDKN2B, E2F1

Column: kccy-14-12-1041685.nxml--Gene_symbol
Genes (30): ATM, BUB1, BUB1B, CCNA2, CCNB1, CCNB2, CDC20, CDC25C, CDC45, CDC6, CDC7, CDK1, CHEK1, DBF4, E2F1, E2F2, MAD2L1, MCM2, MCM5, MCM6, MCM7, ORC6, PKMYT1, PLK1, PTTG1, PTTG2, SMC3, STAG1, STAG2, TTK
